Paper: PMC7456813
Source: Rummagene, which extracts columns of genes from supplementary tables. Genes are given as human symbols even where the study used another organism, and not in the table's order.

Column: fcell-08-00778.nxml--Cell_marker
Caption: CD29 and CD44, while exhibiting low expression of hematopoietic cell markers CD45 and CD11b (**Table 2**)  Flow cytometry analysis of cell surface markers in MSC linesCD29CD44CD73Sca-1CD11bCD45CD34
Genes (5): CD34 CD44 ITGB1 NT5E PTPRC
